Paper: PMC6556877
Gene lists read by software from the paper's tables and supplementary files (Rummagene). Names were converted to human gene symbols, whatever the organism studied; row order is not kept.

Column: main.nxml--Gene
Caption: around 14,897 genes, we identified 26 G × cell-type interactions at 20 unique genes (**Table 2**)  G × Cell-Proportion Interactions Identify Cell-Type-Specific eQTLs from Bulk Adipose-Tissue Gene-Expression ProfilesCLEC12AHLA-DQA1KLRC4-KLRK1KLRK1SIRPB1HLA-DQA2KCNMA1MARCOHLA-DQB1LYZMS4A14VNN2TC2NB3GALNT2UHRF1BP1DEFB1SLC25A24IRF5HLA-DRB5VAMP2
Genes (20): B3GALNT2 BLTP3A CLEC12A DEFB1 HLA-DQA1 HLA-DQA2 HLA-DQB1 HLA-DRB5 IRF5 KCNMA1 KLRC4-KLRK1 KLRK1 LYZ MARCO MS4A14 SIRPB1 SLC25A24 TC2N VAMP2 VNN2
